Paper: PMC10795353
Source: Rummagene, which extracts columns of genes from supplementary tables. Genes are given as human symbols even where the study used another organism, and not in the table's order.

Column: 12984_2023_Article_1289.nxml-Table_1-Patients
Genes (5): SETX ALS2 PAFAH1B1 TUBA1A SOD1
